Paper: PMC9197864
Gene lists read by software from the paper's tables and supplementary files (Rummagene). Names were converted to human gene symbols, whatever the organism studied; row order is not kept.

Column: AJMG-188-2082.nxml--Gene; AJMG-188-2082-s001.docx-0-Gene
Caption: identified mutations for proband and parent trios in our cohort are shown in Table **3**  Genetic variant and clinical characteristics of patient trios (1–4) and duos (A–C)CHD7SMARCA4MED12APOBRNF213 and SETXJAG1
Genes (7): CHD7, SMARCA4, RNF213, JAG1, MED12, APOB, SETX
